Paper: PMC9871334
Source: Rummagene, which extracts columns of genes from supplementary tables. Genes are given as human symbols even where the study used another organism, and not in the table's order.

Column: main.nxml--Sample
Caption: and T5 were 98.98%, 99.53%, 99.08%, 98.95%, 99.16%, 99.30%, 99.01%, 99.10%, and 99.03% respectively (**Table 2**)  Basic statistics of the sequencing dataC1C2C3C4C5T1T2T3T4T5
Genes (6): C4A, C2, CD4, SLC25A5, C3, C5
